Source: Rummagene, which extracts columns of genes from supplementary tables. Genes are given as human symbols even where the study used another organism, and not in the table's order.

Genes (390): DERA DTNBP1 PDIA4 MCTP2 TMEM45A TRIM72 PIR KDELR1 LMNB1 LILRA1 LAG3 MYDGF PDIA6 CEP15 TSLIG3A SLC31A1 UGP2 CHST2 TUBG1 SLC30A1 FKBP4 TEC DNAAF1 CISD2 HMGB3 WSB2 CHEK2 BCAT1 PPP4R1 GCA ADAMDEC1 HPRT1 CENPE LAIR2 KIF3B RAB32 STOM PSPH GSDMA ETS2 CDKN2D ALG8 VWA5A SIL1 PTPN2 LRRC59 GZMB ENO1 CTSB LGALS1 MPV17L SLC12A8 CRELD2 TLR8 FERRY3 CENPU ASPM USB1 LDLR ELL3 FAM89A FAM184A TRAM2 DSC2 BUB1 MARCO P4HB EZH2 ACTR3 HYOU1 YARS1 SYT11 CANX TNIP3 TSHZ3 DNAJC3 RFC2 LYSMD4 CPT1A FCGR3A SCN9A TROAP LPCAT3 PLPP2 LDHA RGS13 COPB2 PIM1 CALU PTTG1 CYRIB SPCS3 MTCL1 ACOX2 SULT1B1 SBNO2 MT1G PRDX1 STEAP3 LILRA5 PSMD14 MYBL2 C1QA TNFRSF9 YBX1 CD180 CCDC117 HSPD1 PVR CPD POU5F1 TPMT UFD1 MRPS16 SMIM10 IQGAP1 SLAMF8 AP1S1 KCNJ2 GLUL CYSTM1 CLIC2 HPGD PAX8 SLC1A3 POFUT1 TXNDC5 SEC11C ARFGAP3 MTHFD1L RHAG HSPA1A YIPF1 IFI27L2 ITGA9 PSMD1 BCL6 GLDC SHCBP1 PPP1R3B SLC39A1 FKBP1A AIMP2 SEC24D ADGRG3 MPO GTF3C6 MS4A4A SFMBT2 AARS1 BLM STK3 ANKRD50 TMT1B KREMEN1 PRR11 B9D1 SERPINB1 CACYBP LILRB1 LUZP1 PAPSS1 CKAP2L ACP2 STEAP4 S100A9 TM6SF1 CCL23 PLIN2 PRDX5 IDH1 TUBA1C C1GALT1C1 MAGT1 ACOXL GTF3C3 CADM1 ASNS SLC25A24 GM2A RAB27A SHLD3 NDUFV2 SSR3 LRP8 CR1 PLIN3 RPN2 LARP1B DLC1 PIK3AP1 MUCL1 GYG1 CD163L1 CENPW CFAP54 SIAE S100A8 XBP1 EPOP PTMS ATPSCKMT SLC39A14 HSP90AB1 HSPA5 MPDU1 TMPRSS15 GMPPA NPL SLC7A5 AURKB KDSR DIAPH3 NTSR1 GABPB1 S100P MTHFD2 GLUD1 CDK2 HRH2 UBE2D3 THAP2 SAMD15 GALNT1 LEMD1 PGD FABP5 GOLIM4 STX1A ALDH18A1 MAN1A1 FCRL4 AQP9 VNN1 SCD KIF14 DDOST NT5DC2 NARF GPRIN3 FAM114A1 NUS1 HSD11B1 DNM1L TOP2A PCBD1 NTAQ1 NUSAP1 MAOA IL10 GDE1 ETV5 ACP3 SETBP1 TNFAIP6 SAP30 CD63 PTPN11 HDLBP MTDH SDC4 CTLA4 TPST2 TYRO3 FCER1G RCAN2 PRDM1 BTG3 PDIA5 ETFDH LMAN1 TPI1 ARPC5L MAP3K8 IL6 CENPN FLOT1 ARHGAP42 TMEM167A DYNLT5 PMVK VDAC1 KIR2DL4 RAB29 SOCS6 FURIN SCCPDH ETFA CTNNA1 VAV1 XRN2 KIF20A MLEC GINS3 SURF4 ITGB1BP2 CFLAR C1QB PHTF1 ACKR3 MAD2L2 LPL PLOD1 VCAM1 DUSP3 NFKBIA TIFA HSP90AA1 PRDX4 C1QC TXNL1 STIP1 MMP12 SETD7 CRYBB1 BMAL2 ALDH1B1 KNL1 P4HA2 TP53I3 CEACAM4 NLRC4 STING1 P4HA1 RNF144B APOO FPR2 CD163 GPR84 LY96 DHCR24 NAA38 H1-2 FADS1 CDC25C SLC16A9 CA12 FBXO5 GTSE1 TRIM10 FTL FAS CFI RNASE2 PTAFR MGST1 C4orf46 MAPK11 CETP PPP1R17 GMNN RTCA MORN2 KIAA1549L SNX18 LILRA6 PPIB PGK1 LILRB4 SLAMF7 SLC27A2 KNSTRN NDFIP2 FPR1 GGH CYP19A1 CENPF HSCB GLA ATP6V1A DPAGT1 TMEM176B PGA5 GTF3C4 JPT1 KRAS STT3A IL21 RFC5 EBNA1BP2 S100A3 SDF2L1 TALDO1 ANXA2 PSMB6 ZDHHC9 ELMO2 PRC1 RGS9 F2R
Column: 12879_2025_11957_MOESM1_ESM.xlsx-S6h_genes-Unnamed_1; 12879_2025_11957_MOESM1_ESM.xlsx-S6h_genes-Unnamed_2

Genes (60): MZB1 HSP90B1 ELL2 SELENOS SEC14L1 RIMBP2 KCNN3 B4GALT5 SLCO4A1 HMOX1 UBASH3B LDLRAD3 JAK3 SQLE HAMP ASB15 P2RY1 EBI3 HDGFL3 PTPN1 TNIP1 SLC2A6 CASP5 HSD17B12 KRT7 SPATA6 SIGLEC10 FGFRL1 SLC2A5 ADGRE1 ANKRD28 TP53INP1 UCHL1 MRAS CTSL AK4 ADM TNIP2 BATF RRBP1 ENPP2 ZNRF1 FKBP2 SLC39A8 DERL3 DRAM1 CA1 COL24A1 CSF2RB UGCG SLC26A4 GCKR SLPI TAF4B MT1H RAB13 SH3PXD2B PPM1N UBE2J1 SMPDL3A
Column: 12879_2025_11957_MOESM1_ESM.xlsx-S6h_genes-Unnamed_72

Genes (61): HDGFL3 BATF ADM ZNRF1 PTPN1 CSF2RB DERL3 FKBP2 KRT7 GCKR CA1 SQLE SEC14L1 ELL2 KCNN3 HSD17B12 RRBP1 MT1H HSP90B1 CTSL SELENOS CASP5 SPATA6 MRAS RAB13 TNIP1 SLC39A8 ASB15 SIGLEC10 TP53INP1 UBE2J1 TNIP2 HMOX1 SLCO4A1 HAMP SLC2A6 EBI3 TAF4B AK4 UBASH3B ADGRE1 RIMBP2 PPM1N SMPDL3A UGCG MZB1 P2RY1 UCHL1 B4GALT5 SLC26A4 SLC2A5 FGFRL1 DRAM1 JAK3 SH3PXD2B LDLRAD3 SOD2 SLPI ANKRD28 ENPP2 COL24A1
Column: 12879_2025_11957_MOESM1_ESM.xlsx-S6h_genes-Unnamed_73

Genes (8): CKAP4 ITGB8 TRNP1 FUT4 SGMS2 CCR9 NAV1 ASAP3
Column: 12879_2025_11957_MOESM1_ESM.xlsx-S6h_genes-Unnamed_145; 12879_2025_11957_MOESM1_ESM.xlsx-S6h_genes-Unnamed_146

Genes (334): YPEL4 ARHGAP25 TMEM268 CDC14B KDF1 ZNF540 SETD1B KLF2 CHGB NRCAM RBM6 TAGAP TMEM204 DDX60 SYCP3 ZNF563 ITPKB ZNF823 NLRC3 CYTH1 ENHO ARRDC2 FAM117A LBH ZNF33B ABCG1 NIPAL3 DOP1A TNKS CD5 MX1 RASSF1 EXPH5 FGF9 TRAF3IP3 LRRN3 ZNF44 MBTD1 NFKBID EFHC2 EPHB1 SEMA4C ZNF112 OBSCN CLNK PHLDB3 SORL1 NBPF12 A2M PBXIP1 IGIP ARHGAP12 MECP2 KLF12 RTL10 TNFSF4 GRIN2C CERK AAK1 IFI44L LDLRAD4 HLA-DMB USP18 CMPK2 LSR LYPD3 LRRC8D BCL9L CHD6 ANKRD44 TMEM154 BTG2 NAB2 HERC3 ZNF441 LEPROTL1 CRTC1 DTX4 TESPA1 PDE7A DUSP2 IFI6 DOCK8 RNF152 AXL N4BP2L1 POU6F1 SEC14L2 ENKUR ELAPOR2 P3H2 EPHX1 WNT7A KRT73 ZNF10 IFIT1 NELL2 DSC1 PROCR SAMD4A SMAD4 TC2N PRPF38B GCNT4 ANKZF1 GSTM2 BTN2A1 FBXL16 SLC22A5 NBPF15 KCNQ1 DRC2 SCML4 EIF2AK2 MAP4K2 EPHA1 TAMALIN MX2 NR4A3 PML HERC6 P2RY8 ZNF609 GTPBP1 SNRK FANK1 IL16 LY9 MACROD2 SIMC1 TTPAL FBXW4 ACACB WHRN CXCR4 HSPBAP1 CCR4 DUSP14 STK38 ISG15 SLC4A10 OCM TRAT1 LDLRAP1 IL2 TMEM45B ZC3H6 DIPK1A CCM2 INPP4A GAREM1 AKT3 KLHL3 ADAM29 OASL AMIGO1 PHF12 SULT2B1 ABLIM1 VIPR1 ENAH NOG FBXL17 CDHR3 ZNF547 PPFIBP1 IFIT3 DKK3 IL24 PON2 SIK3 FLNB PCNX2 EPHB6 BTN2A2 NR1D2 SH3RF2 NKD1 LRRC32 RPRD2 SERINC5 ZFP36L2 AASS GPR18 CAMK2G NR3C2 FBXL20 CCR6 PIWIL2 PZP SIGLEC1 FCMR CABP5 NLRP1 BICRAL TGIF2 VAMP2 KIF17 SPEF2 EGR3 TNFSF14 ATP1B1 FXYD7 ZNF667 ARRDC5 NR4A1 UTRN GATAD2B PCBP3 ADAM23 FCGBP JUNB PDK3 GPR183 FAM222B TDRD3 ABCD2 PLEKHH2 BCL11B TMEM63A ZNF285 AVPI1 MTR EZH1 NMT2 MAN1C1 SESN3 FNBP1 ZNF75D ZBTB20 EPHA4 TGFB1 RFX3 IL7R ZNF442 ARMCX4 KDM2B FAM78A CDR2 HHAT ZNF331 NT5E XAF1 RSAD2 CLEC4C ZNF677 DNASE1L3 ZNF415 ERCC5 SSBP2 AXIN2 SLFN5 PLEKHA2 ZDHHC11B FLT3LG ZNF175 ATXN7L1 NFRKB GRM3 KIF2A LTK STK4 ZNF234 ZNF264 HEMK2 ZBTB18 ARL4C SPON1 IFIT2 CREM RBM5 S1PR1 IFI44 RFX7 ANKH N4BP3 FCER1A PIK3R1 SAMD4B POGZ TGFBR1 HSH2D OR52N4 CRLF3 GFPT2 SLC40A1 SC5D HABP4 RUFY4 ZNF223 TPCN1 RABGAP1L OAS3 KCNH8 CD6 ZNF235 PCSK7 CASK EEIG1 ERP27 USP36 RBM38 AKTIP TJP3 MAP3K7CL TMEM245 NPAT ZNF33A BEND2 FAM153A CDKN1B MORN3 HLF GANC GPM6A CNST PLD4 TMOD2 FAM117B SLC16A10 TRIM32 CLEC2D NR4A2 IPCEF1 EPHX2 JADE2 CASS4 TTC39C TIFAB BTN3A1 AQP3 PHF1 FAM8A1 ODF2L
Column: 12879_2025_11957_MOESM1_ESM.xlsx-S6i_genes-Unnamed_1; 12879_2025_11957_MOESM1_ESM.xlsx-S6i_genes-Unnamed_2

Genes (5): GRAP2 GIMAP2 CCL8 ZNF683 CD40LG
Column: 12879_2025_11957_MOESM1_ESM.xlsx-S6i_genes-Unnamed_72; 12879_2025_11957_MOESM1_ESM.xlsx-S6i_genes-Unnamed_73

Genes (6): GOLGA7B TRIB2 SHOC1 HOXB3 MCM8 DNAH7
Column: 12879_2025_11957_MOESM1_ESM.xlsx-S6j_genes-Unnamed_1; 12879_2025_11957_MOESM1_ESM.xlsx-S6j_genes-Unnamed_2

Genes (135): TSC22D1 TMEM91 CA2 SEMA6B FOLR3 SLC7A11 LCN2 CLEC7A LOXHD1 BEND2 CCDC170 PCYT1B PTGS1 RGCC RNF152 BTBD19 MSR1 CABP5 ZGLP1 PDZK1IP1 SH3BGRL2 PHLDB1 MAP3K7CL ABLIM3 SPARC GATA1 GK ATP2B1 ABCC3 DMXL2 FAXDC2 GPX1 SLC43A2 OXSM DAGLA EPGN MPP1 SNCA MYLK ANKRD22 RRAD RGS18 MPIG6B ADGRE3 TNS1 TMEM158 TAL1 ALPK2 MITF CDKN1A SELP PVALB MAFG ITGB3 TNFSF4 IRAK2 TMEM170B TUBB1 SMOX PPARG CTTN PHLDA1 GPR183 TPPP3 LIPN MFSD2A MFAP3L SCARF1 KCNJ15 ACRBP CXCL16 LEKR1 RARA TREML1 SH3TC2 HTR3A SRC CLEC1B H2BC11 SNX8 LRRC32 CYP1B1 STON2 PDGFA GNG11 ARAP3 C5AR2 IFITM10 COXFA4L3 GPNMB TRAPPC3L NRG1 CFAP161 LACC1 CXCL5 FBP1 AP1S2 FGD4 LGALS12 S100A12 CDCP1 NAB2 CAVIN2 PHACTR1 ARHGEF10L GFI1B NRGN LGALSL THBD PGRMC1 MYEOV PID1 TMEM40 RGL1 OR9A4 RAB7B MAP1LC3B2 ELOVL7 PRKAR2B MYL9 HK2 PF4V1 RNASE1 NFIB GPAT3 CFAP96 EPB41L3 H2AC6 RNF182 MCEMP1 HCCS CMTM5 ENKUR H3C10 SH2B3
Column: 12879_2025_11957_MOESM1_ESM.xlsx-S6j_genes-Unnamed_72; 12879_2025_11957_MOESM1_ESM.xlsx-S6j_genes-Unnamed_73

Paper: PMC12590845 (part 4 of 4)
